Paper: PMC6530130
Gene lists read by software from the paper's tables and supplementary files (Rummagene). Names were converted to human gene symbols, whatever the organism studied; row order is not kept.

Column: 12967_2019_1909_MOESM10_ESM.xlsx-A_Inc_DEGs-Symbol
Caption: Meta-analysis identified 752 ALS-increased DEGs (FDR < 0.**10**)  Additional file 10. DEG lists and annotation-based enrichment analyses. (A) List of 752 ALS-increased DEGs (FDR < 0.10, FC > 1.10). (B) List of 764 ALS-decreased DEGs (FDR < 0.10, FC < 0.909). (C) GO BP increased DEGs. (D) GO BP decreased DEGs. (E) GO BP increased DEGs + decreased DEGs. (F) GO CC increased DEGs. (G) GO CC decreased DEGs. (H) GO CC increased DEGs + decreased DEGs. (I) GO MF increased DEGs. (J) GO MF decreased DEGs. (K) GO MF increased DEGs + decreased DEGs. (L) KEGG increased DEGs. (M) KEGG decreased DEGs. (N) KEGG increased DEGs + decreased DEGs. (O) REACTOME increased DEGs. (P) REACTOME decreased DEGs. (Q) REACTOME increased DEGs + decreased DEGs. (R) DO increased DEGs. (S) DO decreased DEGs. (T) DO increased DEGs + decreased DEGs. (U) MSigDB increased DEGs. (V) MSigDB decreased DEGs. (W) MSigDB increased DEGs + decreased DEGs. (X) Pathway commons increased DEGs. (Y) Pathway commons decreased DEGs. (Z) Pathway commons increased DEGs + decreased DEGs. In (C)–(Z), spreadsheets list annotation terms most significantly enriched with respect to ALS-increased DEGs, ALS-decreased DEGs, or the combined set of ALS-increased + ALS-decreased DEGs (p-values: conditional hypergeometric test or Fisher’s exact test). The final column in each spreadsheet lists DEG symbols associated with each annotation term
Genes (751): MPZL1 SDF2 USP3 COPS4 ATG3 ORM1 RPL26L1 BTG3 PEX11G BOD1 TMEM140 ZNF586 GNG10 ROPN1L LEPROT TMED2 RAB32 IRAG2 AP1S2 PSMD10 HOOK3 PTEN OSTM1 IFI44 TSC22D3 SSR2 RBM33 COP1 RPL7 PIGK MTFMT RPS3A C22orf39 COQ2 AP3S1 H2AC6 LAMTOR3 PGM2L1 PPIL3 CUTC LSM7 WDFY1 KRT23 ZNF701 SMIM29 TXNDC17 POLR1D HSDL2 BCCIP ENTPD1 ATP5MJ SLC25A20 MRPL32 KAZN RIT1 HSPA14 CLDND1 SLC45A4 KIAA0319L RPGRIP1 TNFRSF12A RUBCNL DENND1B UBE2B TPK1 ZNF235 HEXB RBM12B IFT20 ADH5 BASP1 PAQR6 NBN AGTPBP1 ARPC1A MEMO1 WDR36 FPR1 CCZ1 STX6 RNASEL PADI4 ETV3 GLCE C12orf76 BRK1 RASA2 FRAT2 OGFRL1 ATG4A DDIT3 HSD17B11 PHTF1 CEBPD ATP2C1 STT3B MTERF3 WLS TBC1D15 SERP1 COPS5 HTATIP2 MTX3 GPR141 RAB27A TTC39B LRRCC1 RPAP3 GGPS1 CASP8 MPPE1 SLC16A6 TGFA S100P MAP3K7CL OXER1 PDPK1 CUL4B ANKRD13A CREG1 ARV1 DCP2 CLNS1A HCAR3 THBS1 IL18RAP SRBD1 HERPUD1 SNX13 RDX GTF2E1 ANKRD46 MSRB1 CMTM6 ANAPC4 GZMK GPBP1 CNBP ZNF22 BLTP3B ZNF121 ARL11 FHIP1B RPS6KA5 NDUFB6 ICOS PPP1R21 FAM185A LPP DDX17 RAB1A BMX IL1RN RTN2 TMED10 FNTA PEX2 STXBP3 C19orf38 TANK RGL4 KRABD4 SIRPB2 SMS DYNLT1 AZI2 PNISR VAMP7 RAB43 FBXL20 ZNF260 IPO11 DNAAF11 KLHL12 MME ZNF410 VNN2 TREM1 MSANTD4 MCTP2 WAPL CRTAP SETDB2 RNF141 CHUK PPP3CA SMC3 SLC35A1 TRMT13 B3GALT4 BID NQO2 LYZ PGS1 MTHFD2 SLC22A15 BFAR BARD1 CDKN1B NDUFB3 RPS9 BBS4 PSMC6 GOLT1B TRAT1 MKLN1 RWDD1 PSMA6 WBP1L METTL25 PSMA4 TLR10 PDE5A TMCO1 RPL9 FAM131A TLR4 ZNF7 MYD88 MYNN DPH3 SEC22B CYP2R1 ADM LILRA5 NACC2 OMA1 GIT2 MX2 CRIPT KLHDC8B MAEA NAT1 ZC3HAV1 CRISPLD2 RPS18 TYW2 HMGCR CELF2 UBA3 PTPN2 MRFAP1L1 CD53 C1QBP LXN MORF4L2 MRPL13 TMEM216 LYRM2 BCAT1 WTAP PPFIA1 ELF2 REM2 CERT1 RPS15A S1PR3 ZC2HC1A CCNG2 CDKN2AIP BTNL8 CD52 COG3 GPX3 ASNSD1 HLTF MMP9 LSM10 CKAP4 ZSCAN9 FGL2 ENC1 HSPBAP1 OSGIN2 COMMD6 CCZ1B CALM2 YTHDF3 KLF11 C1GALT1C1 PIGF IFNAR1 TSPAN3 EEF1A1 HSP90AA1 STK17B NRIP1 QTGAL RGS18 PLBD1 ATP6V1G1 DAAM2 PPWD1 ZSCAN16 DHX36 RAB11FIP1 RPL35A CREBRF TMEM45B MCEE JUNB ALOX5AP SEL1L3 CLEC2B CLEC7A TECPR2 SLU7 LSMEM1 TMEM14C FIS1 ABHD10 TP53I3 SAR1B RAF1 CCNDBP1 NME8 CARD16 TSG101 LY96 ECHDC3 TAF7 HINT1 RPL27 CSGALNACT1 DHX40 CCT2 ST3GAL6 MGAM PPP1CB H4C8 VEZF1 STAU2 USP10 CLIC1 CASK ZNF438 SRGN N4BP2L2 RABEP1 HIBADH HERC5 WASHC3 H2AZ1 UBE2A ANKRA2 TNFRSF10B IFNGR2 B2M CA4 SRPK1 DOCK11 SCARB2 GXYLT1 GIMAP4 LYRM1 PDCD6 LPGAT1 TSPAN13 JCHAIN RPL8 IFIT2 PPA1 TNFAIP6 FCGR3B RPL17 GTF2F2 ARL14EP SUPT20H COX7C TLR6 APPL2 C7orf25 TOR1B IQCB1 RPL11 NFIL3 TMF1 CRLS1 SESN1 TMX1 ACTR10 DPY30 NSA2 MCEMP1 ADGRG3 OSM ACYP2 KYNU TBK1 RAB31 PCID2 SLC9A6 COX7B CLEC2D CEPT1 BMAL1 EXOC6 MXD1 C1RL FAM89A WSB1 KCNJ15 KIF27 IFNGR1 CCDC6 COA5 PPP2R5A JAK1 TRMT1L EIF3H RNF144B BAZ1A LSM1 RNF24 ZNF816 RPL15 RNFT1 EIF2A GK TMEM50B TNFSF13B MRPL3 ZNF322 GLRX COMMD8 RHOT1 RB1CC1 PARP9 SUPT4H1 SYTL3 PCMT1 SAMSN1 PHF5A APMAP AHCTF1 S100A8 RABGEF1 PHC2 PIAS1 POLB HLA-DPB1 TMCC3 TNFRSF17 CLN5 ANKRD22 PSMA2 KCNJ2 TMA7 KBTBD8 SLC11A1 VNN1 SUB1 GPR65 OAT RBP7 GSKIP THNSL1 HSH2D MTARC1 ZNHIT3 KANSL2 CRNKL1 PLSCR1 MRFAP1 ARHGEF40 CLEC4E KCNE3 TP53INP1 CBR3 RNF7 CUL2 SIGLEC5 ARHGAP9 PPP1R8 LPAR6 PGLYRP1 TMX4 YPEL5 EVI2A NAB1 CD28 TLR8 ARHGAP24 CALU RPL31 HBP1 IKBIP COA1 LARP7 RPS10 ABCG1 DHRS7 PTGS2 RPRD1A TPT1 INKA2 COQ5 COXFA4 GNG11 LAT2 VMP1 RPS6 BTBD10 CASP3 MEF2C FRAT1 DEF8 DPH5 NIF3L1 PECR ATP5F1C CAMLG CCDC146 CHD9 SCML1 ZNF350 KIAA0753 PIGB UBE2W SENP2 ABCA1 UBR2 FAU AIM2 KLHL21 SAT1 BRI3 MCMBP TRIM23 ANXA1 RFX2 RNASE4 ARFGAP3 TMBIM4 DHRS9 TXNDC12 MSANTD2 RLF PLAUR RPS27 MTREX DDX50 ETS2 MRPL22 ZNF700 ST6GALNAC2 CSGALNACT2 HENMT1 CDC40 CPEB3 RPL34 THAP6 HERC4 STK4 FAM174A ACOT13 CYSTM1 TMEM126A ELMOD2 ZC3H15 BEST1 FBXL5 GLIPR1 STARD3NL MS4A6A CCDC28A RPL13A ZNF791 HLA-DRA DENND3 ZNF33B TAGAP PDCD2 SF3B5 QPCT SLC31A2 ANAPC13 FBXL13 KCTD20 SLC37A3 OSBPL9 CAPZA2 PHLPP1 SH3GLB1 ANKRD49 PRORP CYP4F3 ZUP1 EFR3A SOFU1 CXCL16 CHMP5 GNL3 ARLN ARG1 CPNE8 ATP6V1C1 TNFSF8 RPL39 SLC49A4 GABARAPL1 RAB24 SELL CSTA THAP12 RSL24D1 MANSC1 GLO1 CCDC186 ACTR6 MRPS15 IRAK4 STX2 ZFAND1 PTPRN2 SLC26A8 TRIM22 SAMD9 CXCR4 RPS4Y1 ZDHHC13 HPF1 RO60 RPS17 STAG1 UBTD1 DHRSX ZNF776 CDA SOWAHC CCNH CEP63 RPL30 EPSTI1 LAMP2 ZNG1E TAF12 STARD7 TPST1 SKAP2 ARHGAP19 HCAR2 SMCHD1 MYL12B ZBED5 SCLT1 STAG2 IDH1 AP5M1 PRKAG2 MNDA ZNF451 KLRC1 PISD BAZ2B SEC11A IAH1 RPLP0 BST1 TBCC SS18L2 FAR1 DPM1 RNF146 NUP214 EIF3E RALB NINJ1 PPP2R3C SERPINB1 MMP25 LUC7L3 MMRN1 MRPS31 ITM2A AQP9 MKKS CSE1L ANKMY2 UFM1 EEF1G AKIRIN1 BCL6 TRIB1 NAMPT CMTM2 NLRC5 SUZ12 RGS19 S100A9 TBC1D14 TMEM126B CRBN IFIT5 TNFSF10 S1PR4 IGBP1 TMEM71 HAPSTR1 RILPL2 TMEM64 IFI44L ATP5PB STX3 MKNK1 CCNQ RPS29 EMC8 RBM47 FBXO30 CASP4 JTB MBIP ADPGK DRAM1 CMC2 OSER1 ARL5A NLRP12 EEF1B2 CCDC90B CWF19L2 SPTY2D1 NOC3L TMEM167B STX16 ORAI2 ZNF613 ZNF746 C12orf57 IFRD1 ALPK1 OTX1 CREB5 MCTP1 SELENOT TOR1A BTNL3 LIN7A ANXA3 RPS5 C1orf52 SMYD2 TAX1BP1 PPTC7 SF3B6 XKR8 ATG12 CXorf38 CLK1 CTSS

Column: 12967_2019_1909_MOESM10_ESM.xlsx-B_Dec_DEGs-Symbol
Genes (759): ACCS FAM193A KCTD11 PDE4C WDR74 LFNG MLLT6 FKBP14 FASTK GYPB MIGA1 TOP3A ACAD10 ISYNA1 TNPO2 NRROS AP4B1 SLAMF6 AKR1D1 AP1M1 FKBP2 ATP2B4 SYNJ2 ZNF652 TDP1 ALOX15 UBXN2A PBX2 FXYD5 FASN PTMS ZNF626 CD3E ZNF580 SERPINE2 H1-2 GZMM EEF2K GRIPAP1 TBC1D13 ZFP42 ESAM THOC2 DHX8 HSPB1 IDUA ESYT1 ZYX ZNF557 ALG9 AFAP1 CCL23 NCKAP5L CCNT2 TRERF1 TPGS2 ABCA3 SETBP1 ACTN4 TRPM2 CD244 ZFHX3 BYSL SOX8 BSG ERAL1 TGFB1I1 PRRC2A ZFYVE1 EXO5 DHRS3 ALPP AGAP1 NPRL3 TRAPPC9 XRCC2 SHPK PDZK1IP1 STPG3 EIF2AK4 SPTAN1 SNAPC1 RELB SEC31A WHAMM LENG8 UBE2G2 ARK2C RAD23A RAX2 BIRC3 MCM3 COASY SLC38A5 NMT2 ZNF598 POFUT1 PPP2R2B PLAGL2 SMOX PPA2 ACP7 LRRC8A VPS52 PTBP1 PRXL2A MTHFR SCAMP3 SUN2 SCRIB OLIG1 GTSF1 IL10 RCC2 HIGD2A LAS1L HDGF RPS6KA2 NOL6 PUM1 COQ8B IRF2BP1 SLC7A1 SIRAL2 EIF2B4 SPNS3 BCR GSTM2 SLC9A4 NOL10 ELP3 SELENON GLG1 LY9 SYAP1 METTL16 HCFC1 TPRA1 PDGFRB C21orf58 CARNS1 CEBPE MSTO1 SRRM2 TOB2 PRR5 ZNF14 C1orf116 SF3B3 CS SPOCD1 EVI5 GNA14 CFAP74 LGALS12 WDR89 CFL1 PLA2G2D FLNB SNTB1 SMARCC2 SIN3A PACS1 SLC35D4 CKAP5 ERBB2 TSC1 BLVRB UBL7 VTI1B NLRP8 NCAPD2 NCOR2 MBD4 ITGAL E2F2 H1-0 DUSP14 SSBP3 NKG7 UBE2H RBM6 MFHAS1 MAST2 MED12 ITGB7 SLC29A1 GATA1 TENT4B POLR2A IDO1 RBBP4 EIF4G1 MSH6 TUBB4A CD68 NEIL2 NCKIPSD DCLRE1C SPRYD3 TMEM176B TBC1D10B HIVEP3 PTGS1 POLR3C RBM3 CTDSPL SLC4A1 MSL2 ZNF430 MMS19 TYW1 SLC4A5 RALGDS RAB1B CD248 DDX19A SRC NUBPL TIPE1 ODAD4 MAGED1 FGD2 FBXO7 YY1AP1 MGMT ZNF275 HSD17B7 KRI1 TUBA4A PSMC5 SLC35H1 HEXD ELOA FAXDC2 DPAGT1 CD160 PBX1 DROSHA AGO1 CD22 PIK3R2 MAGT1 IL17RD VPS13C AOC1 TNIP3 SFMBT2 DUSP8 CBX6 MAN2B2 BLZF1 KCNH6 CISH FBXW9 MCM3AP UBAP2 RASGRP2 LYPD2 VSTM1 JHY CAMK1 SPTLC1 GCC1 CTSW SEM1 ZNF577 SLC25A23 BLTP1 BCL2L1 GPR146 SLC48A1 CCDC92 UBE2O NOP56 DCAKD TNFSF14 FXR2 KDM1A ESPN P2RY2 AKR7A3 DDB1 SF3B4 ZBTB40 GIPC1 RAB3IL1 FOXP1 MYO3B DMC1 DOK2 PELP1 TCF3 ZNF223 PCDHB9 CDCP1 SPON2 ANP32A IL18BP DDX51 LARP1 GIMAP8 ZSWIM4 ZC3H18 ARHGDIA WNK1 TIAM1 GOLIM4 NR3C1 TLN1 FEM1A GON4L SSTR2 MUC6 NDUFA3 HK1 TDRD1 DNAJC13 RPRD2 FHIT AKAP13 POLD1 WDR4 PARN BAMBI KCNJ10 BOP1 PLAA DNAJB2 NAPSA PGAP2 HSP90AB1 ZNF362 RHBDL2 DOP1B PDLIM1 EIF2AK1 PHAX TNFRSF9 TPP1 GRINA FBP1 PITRM1 SLC16A12 LRRC47 PRPF8 GNE CFAP418 GJC1 TTN CYP4F22 PRF1 CLIC3 SMARCD1 EXOSC10 TENT5C PYROXD2 SYVN1 CSF1R ZNF683 TFF3 SMARCA4 PSME3 SCAF4 CDC27 SF3A2 STIM1 GCDH NCR3 GNL3L OR2T12 MSN MTCL2 GTF2F1 SLC41A1 DAPP1 PFAS ABCC3 CTSF ELAVL3 MYOF BACE2 GFOD1 COLQ KANSL3 TMEM17 EID2B CDAN1 FCAR PPP2R1A PLVAP GTPBP3 PCYOX1 NDUFB10 GSPT1 CD4 RBM38 SEC16A RHBDF2 RPAP1 NUP62 N4BP2 BLOC1S6 GAS7 ZNF786 ADH4 IGF2BP2 MMAB AP2B1 TSPAN1 LUZP1 TSHZ2 FBXO46 KRT1 KHSRP TCEAL3 BAG3 ATG10 ACO1 CLSTN1 ECPAS KIR2DL1 MAP1S IMMT USP49 MCMDC2 CLUH CDKN1C INTS3 KLRF1 TTC31 PPID CD99L2 PNPT1 AAAS CRYBG1 SLC2A6 KIAA1671 TMEM131L PARP1 SEC61G SSRP1 ARHGAP17 NMUR1 ALG3 ATP8B2 STT3A PPP6R1 PRAG1 OR11A1 KLHL27 GEMIN4 RNF44 DTWD2 ZNF682 TTYH1 RTF1 NREP EPB41 MYO18A JUP CLDN5 TMEM156 CTNNA1 SCRN1 NFATC1 TRIM28 GYPE NUP93 LMOD3 GALNT6 FCRL6 SMIM14 S1PR5 NRGN IL2RB KLRD1 DAB2 CATSPER2 IL5RA CCAR2 SYT15 AHR LILRB1 CLDN14 VPS11 IGFL3 ARL4A HLA-DRB3 HIPK2 ALDH6A1 RUNDC3A SELENBP1 SH3BP1 GNA11 GCAT SIDT2 VCF1 OCIAD1 ZNF773 SP2 CARM1 ROPN1B POU2F2 CORO7 ALAS2 RUNX3 IL2RG PNKD IFIT1B SEMA6B PDPR EPB42 LILRB3 NME2 FAHD2A PRCC TXK SLC6A8 HDAC6 TUBA1B LAT PATE2 SYMPK CACNG6 CBLB WDR17 MCOLN1 PRAF2 DPYSL5 RAD51 SH3GL1 CTSB RBPMS2 YARS1 EZR AGO2 U2AF2 BLTP2 CREB1 FKTN PMEPA1 VAMP2 GRAP2 RBM14 PPDPF DENND6B FAM110A COPG2 EHMT2 PAF1 VAC14 INIP DNMT1 BDKRB1 HAUS2 PRPF19 PRSS57 CDC14C TAF1C OGDH SETD1A TMEM267 STAR AARS1 ZDHHC14 ABI3 KIR3DL3 CKB CHST14 AHDC1 GIMAP1 IL18 ASB1 CCDC86 LLGL1 GIT1 RFTN1 ADGRG5 NDUFS2 CDH9 CPSF3 TMOD1 SLC35E1 RAVER1 MFSD11 TTC7B TCAF1 TNFSF15 PIAS4 FAM162A SMIM24 CRAT TRIM58 PABPC3 LEP ADGRE1 GOT2 ZNF146 NFYB VPS41 NFIC PTGDS PPARGC1B HES6 BCL9L ZNF346 RNF10 E2F6 TRRAP LDHB ENG ADGRG1 IL21R ZNF69 ZNF669 CLOCK AIRE UBQLN4 SBK1 TSPAN5 TCL1B DDHD1 PIGX FLNA GABARAP GCN1 INTS9 CSF2RA MAP2K7 PPP2R3A SNX29 SLC1A5 TBC1D32 ZBTB4 FKBP8 PNPLA2 GSE1 SELP SLC4A8 DMWD CLC LDLR BIN2 DMTN NR1D1 SLITRK1 ZNF563 SLC43A3 CRCP ZNF483 RASSF6 EEIG1 CMKLR2 PPRC1 FOXJ2 TARS1 TGFBR3 PPME1 TXLNA ITGB5 ALOX12 FOSB RTN1 CNPPD1 PI4KA LAIR2 PRKD2 STRIP2 CBX3 PTGDR2 TSPOAP1 KRT3 PPM1K SLC44A4 DHFR PIGU TTYH3 RRBP1 NRSN2 ADRA2A MCM8 CNDP2 FTO DDX27 IVD ZMIZ2 OSBP2 DFFA SPOCK2 PIEZO1 PLAAT3 CALR SULT1A1 METTL21A BOLA2 XTBD1 TMEM89 CAPN1 CAPN5 HYOU1 ALDH8A1 CTBP2 PDCD4 SOX12 MED13L SPTBN1 SHCBP1 GANAB FBXO44 AGAP3 APOBEC3C GMPPB VAT1 ADORA3 ACRBP IRX3 DPYSL2 TNS1 PITPNB FUS KANSL1 GSTP1 METTL26 PLIN5 HSPA4 HLA-G NDUFAF7 HEMGN GYS1 FECH LRRK1 PDCD7 DENR YRDC ASCC2 XPO7 ZNF385A MAP7D1 SPN VCF2 HSCB GP1BA RPL7L1 PHLDB1 MPL UQCR10 CYP2S1 AP2A1 DCAF11 FOXK1 ADGRL1 ACP2 CASZ1 CDC25B HNRNPUL2 PRSS33 CACNA1D OLIG2
